Paper: PMC12458786
Gene lists read by software from the paper's tables and supplementary files (Rummagene). Names were converted to human gene symbols, whatever the organism studied; row order is not kept.

Column: bmjgh-10-9-s001.pdf-1-
Genes (7): RPS19 RPS21 RPS20 RPS16 RPS17 RPS18 RPS15

Column: bmjgh-10-9-s001.pdf-3-S22
Genes (9): RPS18 RPS16 RPS19 RPS21 RPS5 RPS20 RPS17 RPS13 RPS15
